Paper: PMC4393251
Source: Rummagene, which extracts columns of genes from supplementary tables. Genes are given as human symbols even where the study used another organism, and not in the table's order.

Column: pone.0124047.s003.docx-0-Gene_symbol
Caption: levels following CA/09 virus infection at 7, 10 or 21 dpi in the SN (**S1 Table**)  Relative Expression of inflammatory response genes in SN 7 and 21 dpi after CA/09 N1N1 infection.All results are compared to mice intranasally administered saline.(DOCX)  Click here for additional data file
Genes (6): GFAP, IL6, TLR2, TLR5, TLR6, TLR9
